Source: Rummagene, which extracts columns of genes from supplementary tables. Genes are given as human symbols even where the study used another organism, and not in the table's order.

Genes (6): HNRNPA2B1 YTHDC1 YTHDC2 YTHDF1 YTHDF2 YTHDF3
Column: 12935_2023_Article_3197.nxml--Regulator
Caption: heterogeneous nuclear ribonucleoprotein family are identified as m6A readers that regulate alternative splicing events [**3**]  Functions of m6A ‘readers’ in liver cancerYTH domain familyYTHDF1YTHDF2YTHDF3YTHDC1YTHDC2HNRNP familyHNRNPC and HNRNPGHNRNPA2B1IGF2BP1-3

Paper: PMC10763310
